Paper: PMC12732993
Gene lists read by software from the paper's tables and supplementary files (Rummagene). Names were converted to human gene symbols, whatever the organism studied; row order is not kept.

Column: ijms-26-11779.nxml-Table_1-Symbol
Genes (22): BHLHE40, BHLHE41, CIPC, CLOCK, CRY1, CRY2, CSNK1A1, CSNK1A1L, CSNK1E, DBP, HLF, NFIL3, NPAS2, NR1D1, NR1D2, PER1, PER2, PER3, RORA, RORB, RORC, TEF
